Paper: PMC11282249
Gene lists read by software from the paper's tables and supplementary files (Rummagene). Names were converted to human gene symbols, whatever the organism studied; row order is not kept.

Column: 41398_2024_2892_MOESM1_ESM.docx-1-Name
Genes (17): CFAP45, TNXB, TP73, FKBP5, APOB, GPX6, AFF3, SLC1A4, PM20D1, ZFP57, ZNF714, MUC4, KLHL35, EDN2, OLFM3, GDF7, DUSP22
